Paper: PMC9587801
Gene lists read by software from the paper's tables and supplementary files (Rummagene). Names were converted to human gene symbols, whatever the organism studied; row order is not kept.

Column: Suppl_TableS1.docx-0-Gene
Caption: or activation over time (Fig. 1A). Principal component analysis (PCA) of selected neuronal genes (**Supplementary Table S1**)  Supplemental data
Genes (25): CALB2 CNIH2 CNR1 DRD2 GABBR2 GAD1 GRIA2 GRID2 GRIK2 GRIK5 GRIN1 MAP2 NEFH NEFL NEUROD1 PLCL2 RBFOX3 SLC17A7 SLC6A1 SYN1 SYN2 SYN3 SYP TUBB3 UNC13A
